Gene lists read by software from the paper's tables and supplementary files (Rummagene). Names were converted to human gene symbols, whatever the organism studied; row order is not kept.

Genes (8): NUF2 H3C14 DDR2 SDHC NTRK1 ELF3 JUN MCL1
Column: cd-21-1119_supplementary_table_1_supp1.xlsx-Table_S1-Unnamed_1
Caption: Click here for additional data file

Paper: PMC9394398
